Gene lists read by software from the paper's tables and supplementary files (Rummagene). Names were converted to human gene symbols, whatever the organism studied; row order is not kept.

Genes (863): A1CF, ABCB1, ABCC8, ABCE1, ABHD14B, ACAT1, ACBD6, ACSL1, ACVR1C, AEBP1, AFF4, AGO1, AGTRAP, AKT2, ALDH7A1, ALG11, AMDHD2, ANKRD12, ANKRD39, ANP32E, APC, ARHGAP9, ARHGDIA, ARHGEF26, ARHGEF9, ARID2, ARL6IP1, ARMC1, ARMCX3, ARNT2, ARRB1, ARRDC3, ASAH1, ASAP1, ASCL2, ASF1A, ASF1B, ASPM, ASRGL1, ATF5, ATG2A, ATOX1, ATP1B1, ATP2A3, ATP2B1, ATP5F1A, ATP5MK, ATP6V0D1, ATP6V0E1, ATP6V1C1, ATP6V1D, ATP6V1E1, ATP6V1F, ATP6V1G1, ATP6V1H, ATP8A2, AURKA, AURKB, BAZ2B, BCAR3, BCL9, BEX1, BEX2, BEX3, BEX5, BHLHE40, BLVRB, BMP4, BPNT2, BRCA1, BRI3, BRIP1, BTBD3, BTF3L4, C11orf58, C11orf68, C1orf115, C21orf58, C21orf91, C22orf42, C3orf52, C3orf80, C5, CACNB3, CACNG4, CADPS, CALM2, CALM3, CAMSAP2, CANX, CAPG, CARHSP1, CARS1, CASP2, CBFB, CBX5, CCAR1, CCDC14, CCDC150, CCDC181, CCDC186, CCDC34, CCDC85C, CCDC88A, CCNF, CCNH, CCP110, CD276, CD63, CDC34, CDK1, CDK16, CDK2, CDK5R2, CDKN2A, CDKN2C, CELF4, CENPE, CENPF, CENPI, CENPQ, CEP126, CEP290, CEP55, CEP83, CEP97, CERCAM, CFAP20, CHCHD1, CHCHD10, CHD7, CHKA, CHMP2B, CHST9, CIMAP3, CIP2A, CIT, CKAP2, CKAP4, CKAP5, CKS1B, CLCN4, CLDN18, CLMP, CLSPN, CLU, CMTM6, COMMD6, COPZ1, CORO1C, COX17, COX20, COX5A, COX6C, COX7A2, COX7C, CPA1, CPAP, CPE, CPNE4, CRB3, CREB3L4, CREBRF, CRMP1, CRYBA2, CSAG1, CSNK1E, CSPG5, CSRNP3, CSTB, CTCF, CTDSP1, CTDSPL2, CTSA, CTSF, CUTA, CXADR, CXXC4, CYB561, CYSTM1, DAGLA, DAZAP2, DBN1, DCAF16, DCP2, DDIT3, DDR1, DDX6, DEF8, DEXI, DGKG, DNAJC2, DNAJC5, DNAJC8, DNAL1, DNASE1, DONSON, DSG2, DTL, DTNBP1, DUSP1, DUSP3, DUSP5, DUSP7, E2F1, E2F7, ECEL1, EEF1B2, EEIG1, EIF3H, EIF4A2, ELOVL2, EMC7, EMX1, ENAH, ENO1, ENTPD1, ENTR1, EPHB1, EPHB2, ERMN, ERO1B, ESF1, ESYT1, EVL, EZH2, EZR, FAHD1, FAM111A, FAM131A, FAM171B, FAM174C, FAM50A, FAM50B, FAM81A, FASTK, FASTKD1, FBXO10, FBXO25, FCGRT, FFAR1, FGF14, FHOD3, FKRP, FNBP1L, FNIP2, FOSB, FRMD4B, FRY, FSCN3, FUBP1, FURIN, FXYD2, FXYD6, GABARAPL2, GADD45A, GALM, GALNT6, GALR2, GATAD1, GCNT3, GDE1, GDF15, GID8, GK, GLIPR2, GLMP, GLOD4, GNPDA1, GOLGA2, GPATCH4, GPD2, GPX1, GPX4, GRIN2A, GRIPAP1, GRN, GTF2F2, GTF2H1, GTSE1, H1-10, H1-2, H4C3, HABP4, HACD2, HADH, HADHB, HDAC2, HDGF, HEATR3, HECTD1, HECTD4, HELLS, HES6, HEXB, HIP1R, HJURP, HMGB1, HMGB2, HMGN2, HNF1A, HNRNPF, HNRNPH1, HNRNPH2, HNRNPUL1, HOMER1, HPSE, HSDL1, HSDL2, HSP90B1, HSPA5, HSPA8, HSPE1, HYOU1, IAH1, IAPP, IDH1, IDH3A, IFI27L2, IGFBP5, IMPA1, IMPA2, IMPDH2, INCENP, INS, IPO9, IQSEC1, IRS2, ISL1, ITGB1, ITGB1BP1, ITGB3BP, JUND, KAT6B, KCNAB2, KCNB2, KCNC4, KCNK16, KCNS3, KCTD12, KDM7A, KHSRP, KIAA0040, KIAA0930, KIAA1614, KIF11, KIF12, KIF20B, KIF22, KIF3A, KIF4A, KIF5C, KRT10, KRT8, LACTB2, LAMP1, LAMTOR1, LAMTOR4, LAPTM4B, LARP1, LARP7, LCOR, LDLRAP1, LGALS8, LIMS1, LINS1, LMAN1, LMNB1, LMO1, LMO4, LMO7, LPAR6, LRFN4, LRRC8A, LSM1, LSR, LUC7L3, LYAR, MAFB, MAFG, MAP1LC3B, MAP3K4, MAPK8IP2, MARF1, MARK1, MAST4, MBD3, MBD4, MBNL1, MCM4, MCM9, MDK, MED25, MED27, MET, MFSD1, MGAT5, MGST3, MIDN, MIEN1, MIER1, MIMS1, MIMS2, MKI67, MLEC, MLXIPL, MMS19, MNS1, MNX1, MPHOSPH8, MRE11, MRFAP1L1, MRPL34, MRPL36, MRPS23, MRPS34, MT-ATP8, MT-CO1, MT-CO3, MT-ND5, MT-ND6, MT1F, MT1G, MTCH1, MTCH2, MTCL2, MTDH, MYBL2, MYO1B, MYO6, N4BP2, NAGPA, NASP, NCAPG, NCOR2, NCR3LG1, NDN, NDST1, NDUFA1, NDUFA2, NDUFA8, NDUFB8, NDUFC2, NEK2, NEU1, NEUROD1, NFIX, NKX6-1, NKX6-3, NLRP1, NME1, NMNAT2, NOAZFP, NOL8, NOP10, NOP14, NOTCH3, NPC2, NPM1, NPM3, NRIP3, NSMCE2, NT5DC2, NUCB1, NUCKS1, NUDT9, NUFIP1, NUMA1, NUSAP1, OBSL1, ODC1, OPTN, OSBPL8, OSGIN2, OSR2, OSTM1, PA2G4, PACSIN2, PAFAH1B1, PAK2, PAK5, PAPSS2, PARP1, PARVB, PATL1, PAX4, PBRM1, PBX2, PCBD1, PCBP4, PCGF2, PCLO, PCM1, PCP4, PCSK1, PCSK2, PDCD7, PDP2, PDX1, PDXK, PDZRN3, PEBP1, PEG10, PFDN2, PGAP6, PGM2L1, PHACTR4, PHIP, PIM1, PIM3, PLAAT3, PLCD1, PLCXD3, PLEKHH3, PLIN2, PLK1, PLXNC1, PLXND1, POLA1, POLE3, POLR3K, PON3, POT1, PPA1, PPIF, PPM1H, PPP1R10, PPP1R15A, PPP1R9A, PPP2R5D, PPP6R3, PPT1, PRC1, PRKCH, PRPF3, PRR11, PRR13, PRSS22, PSAT1, PSIP1, PSMA7, PSMD9, PTCH1, PTGER2, PTMA, PTPN14, PTPN3, PTPRU, PTTG1, PTTG1IP, PWP1, PYGO2, QPRT, R3HDM4, RAB11B, RAB17, RAB2A, RAB32, RAB40C, RAB7A, RABEP1, RACK1, RALY, RAN, RANGAP1, RASSF1, RASSF6, RBL1, RC3H1, RCCD1, RCL1, RDX, RECQL4, REEP3, REEP4, RERE, RFC4, RFLNB, RFX6, RIMKLA, RMC1, RNF114, RNF13, RO60, ROBO2, ROCK1, RPL10A, RPL11, RPL12, RPL18A, RPL19, RPL21, RPL23, RPL24, RPL26, RPL27, RPL28, RPL3, RPL30, RPL31, RPL34, RPL35, RPL35A, RPL36, RPL37, RPL38, RPL39L, RPL4, RPL6, RPL7A, RPL9, RPP25, RPRM, RPS15A, RPS16, RPS17, RPS18, RPS19, RPS2, RPS20, RPS23, RPS24, RPS25, RPS26, RPS27, RPS27A, RPS4X, RPS5, RPS6, RPS6KA5, RPS7, RPSA, RRAGC, RRAGD, RRM1, RRM2, RSL24D1, RSPH3, RTN1, RTN4, RTN4R, RUBCN, RYR2, S100A6, SACK1G, SAMD11, SAMD12, SASS6, SAT1, SAT2, SCAMP5, SCD, SCG2, SCG3, SCGN, SCN3A, SCP2, SEC24D, SEL1L3, SELENOK, SELENON, SEMA3A, SERF2, SERPINE2, SESN3, SET, SEZ6L2, SF3B6, SFXN3, SH3BGRL3, SH3BP5L, SIRAL2, SLC17A5, SLC22A23, SLC23A2, SLC25A33, SLC25A38, SLC2A1, SLC30A3, SLC30A8, SLC32A1, SLC35A2, SLC35E2B, SLC35F3, SLC36A1, SLC36A4, SLC38A7, SLC3A2, SLC7A1, SLC7A5, SLC9A2, SLC9A7, SLIRP, SMARCC2, SMC2, SMC4, SMIM26, SNAP25, SNRNP48, SNRPA1, SNRPG, SNX10, SNX2, SNX5, SNX8, SOX11, SOX2, SOX4, SPAG7, SPAG9, SPART, SPC25, SPDL1, SPG21, SPINT2, SPPL3, SPRING1, SPTBN1, SPTLC2, SQSTM1, SRSF6, SSR4, SSRP1, STIM2, STMN2, STMN3, STT3B, STX3, STX7, STXBP5, SUB1, SULF2, SURF1, SURF2, SUSD4, SUV39H1, SYMPK, SYNE2, SYNGR2, SYT4, TACC3, TAF13, TAF1D, TAFA5, TAGLN2, TAMALIN, TBC1D10B, TBC1D24, TBC1D4, TCEAL4, TCEAL5, TCEAL6, TCEAL7, TCF19, TCF4, TCF7, TCTN1, TES, TFDP2, TFE3, TFEB, TFRC, THUMPD1, THYN1, TIAM1, TIMM50, TIMM9, TLE4, TMEM107, TMEM109, TMEM147, TMEM179, TMEM196, TMEM198, TMEM33, TMOD1, TMPO, TMUB2, TNPO1, TOLLIP, TOMM20, TOP2A, TOX, TOX3, TPM4, TPP1, TPRG1L, TPX2, TRAPPC2L, TRIB3, TRIM2, TRIP6, TRPM7, TSC22D3, TSHZ1, TTC19, TTC3, TTLL12, TTYH3, TUBB, TUBB2B, TUBGCP5, TXLNA, UAP1L1, UBA1, UBALD2, UBE2C, UBE2E3, UBE3C, UBR4, UCN3, UFC1, UPP1, UQCC5, UQCRB, UQCRFS1, UQCRQ, USH1C, USP1, USP5, USP51, UTP18, UVRAG, VBP1, VCAN, VDAC1, VEGFB, VGF, VRK1, VWA5B2, WASHC2C, WBP11, WBP2, WDR90, WNK3, XRCC1, YDJC, YES1, YLPM1, YWHAE, ZBTB18, ZC3H7A, ZDBF2, ZDHHC3, ZFHX3, ZFP91, ZFTA, ZKSCAN1, ZMIZ1, ZNF106, ZNF141, ZNF19, ZNF20, ZNF292, ZNF3, ZNF419, ZNF473, ZNF518A, ZNF569, ZNF618, ZNF639, ZNF706, ZNF746
Column: EMBJ-42-e113928-s016.xlsx-common_Earl_877-Unnamed_1
Caption: and TFEB/TFE3 depletion upon nutrient deprivation in EndoC‐βH1 (Fig 2K and L and Dataset **EV5**)  Dataset EV5  Click here for additional data file

Genes (1046): A1BG, AATF, ABCB4, ABHD13, ABHD2, ABHD6, ABRACL, ACADVL, ACSS3, ACTB, ACVR2B, ADAMTS5, ADAMTS8, ADAMTSL1, AFG3L2, AGAP4, AGAP6, AGO3, AHRR, AIG1, AK3, ALAS1, ALCAM, ALDOA, ALMS1, AMT, ANGEL1, ANK3, ANKRD27, ANKRD52, ANTXR2, AOPEP, AP2A1, APBA1, APBB1, APBB2, APOM, AQP3, ARHGAP1, ARHGAP12, ARHGAP18, ARHGAP20, ARHGAP39, ARHGAP4, ARHGAP5, ARHGEF12, ARL4C, ARL8A, ARMC10, ARMC6, ARMCX1, ARMH1, ARPC3, ARSJ, ASB1, ASXL1, ATAD2B, ATAD3C, ATAD5, ATCAY, ATG13, ATG14, ATL2, ATL3, ATOSA, ATP1B3, ATP2A2, ATP5F1B, ATP5MC3, ATP6V1B2, ATPSCKMT, ATRNL1, ATXN10, ATXN2, AUTS2, B3GLCT, B4GALT3, BAK1, BANP, BARD1, BBS2, BBS7, BBX, BCAT2, BCL2L2, BCOR, BHLHE22, BIK, BLCAP, BLOC1S4, BLTP3A, BMERB1, BNIP3L, BPGM, BRCA2, BRICD5, BRINP1, BRK1, BTBD7, BZW1, C14orf93, C15orf40, C15orf61, C1orf21, C2CD4B, C2orf72, C4orf46, C6orf120, C6orf141, C6orf62, CA13, CACNA2D1, CADM1, CALB2, CAPN1, CBLN2, CCDC121, CCDC158, CCDC167, CCDC28A, CCDC32, CCDC91, CCHCR1, CCR10, CCS, CD2AP, CD99L2, CDADC1, CDC123, CDC25C, CDC42, CDC42BPA, CDC42EP3, CDC42SE1, CDC6, CDCA3, CDCA5, CDH16, CDK5RAP2, CDK7, CDON, CDV3, CEMIP2, CENPV, CEP15, CEP170, CEP295, CEP350, CEP85L, CFC1B, CFDP1, CFL1, CFL2, CGNL1, CHAF1A, CHD6, CHGB, CHIC2, CHMP4B, CHORDC1, CHPF, CHRNE, CHST2, CIAO2B, CISD1, CLGN, CLMN, CLPTM1L, CLTA, CLTC, CMPK2, CNNM1, COL4A2, COLGALT1, COMT, COPRS, COPS2, COQ4, CORO6, COX14, COX5B, COX7A2L, COX8A, CPEB2, CPLX2, CPNE5, CREB3L2, CRK, CRTC3, CSGALNACT2, CST3, CTNNB1, CTNND1, CXCL16, CYB5B, CYP2U1, DAB2IP, DACH1, DARS1, DAXX, DCAF4, DCDC1, DCHS1, DCTPP1, DDX39A, DDX3Y, DDX46, DDX51, DDX55, DENR, DEPDC1B, DGUOK, DHCR7, DHFR, DHTKD1, DIAPH3, DICER1, DIPK2A, DIRAS3, DISP3, DKC1, DLD, DLG5, DLGAP5, DMAC1, DMD, DNAAF9, DNAH7, DNAJC10, DNAJC9, DNASE2, DNHD1, DNMT1, DNPEP, DOCK1, DOK3, DPH5, DPH7, DPY19L1, DSEL, DSTN, DTD1, DTX3, DVL1, DYNC2I2, DYNLT2, DYRK2, DZIP3, EBF4, EBPL, ECT2, EDEM2, EDEM3, EEF1D, EEF2, EFCAB6, EGLN1, EGLN2, EID2, EIF1, EIF3J, ELAPOR1, ELK4, ELOVL5, EME1, EML3, ENC1, ENO2, ENPP2, EOLA2, EPB41L3, EPC2, EPHA4, EPOP, ERAP1, ERCC8, ERG28, ERGIC1, ERP29, ESCO2, ESRP1, ESRRA, ETNK1, ETV1, EVA1B, F2RL1, F3, FAM117A, FAM162A, FAM169A, FAM199X, FAM219A, FANCD2, FANCM, FBXL4, FBXO44, FBXW2, FEN1, FGFR1, FGFR4, FICD, FIRRM, FKBP7, FLCN, FLNA, FMNL3, FNDC5, FNIP1, FOXJ3, FOXP2, FRMPD4, FUT8, FYTTD1, G3BP2, GALC, GALNT10, GALNT3, GANAB, GAS2L3, GATB, GCLM, GCN1, GEMIN6, GFM1, GFOD2, GFUS, GINM1, GINS2, GLB1, GLB1L, GLCCI1, GLIS3, GLRX5, GLS, GMPPA, GNAI1, GNAS, GNG12, GNL3, GOLIM4, GOLM2, GOLPH3L, GOLT1B, GORASP1, GPAA1, GPAT4, GPC1, GPC6, GPHRB, GPM6B, GRHPR, GRIP1, GSE1, GSK3B, GSPT1, GSTA4, GTF2E2, GUCY1A2, H1-4, H2AC25, H2BC15, HAGH, HDHD5, HID1, HIGD1A, HINT1, HINT2, HINT3, HIPK2, HMGB3, HMGN1, HMMR, HNRNPDL, HOOK3, HPRT1, HS1BP3, HSD11B1L, HSD17B7, HTATSF1, HTRA1, HUS1, HUWE1, IARS2, ICMT, ID1, ID4, IDNK, IGBP1, IGFBP6, IGSF11, IL13RA1, ILF3, ILKAP, IMP3, IMP4, ING3, INPP5E, INSR, ISX, ITGA1, ITGB8, ITM2B, ITPA, ITPR2, ITPRID2, ITSN1, JARID2, JMJD8, JOSD1, JPT2, KANSL2, KCNG3, KCNJ2, KCNJ8, KCNK1, KCNMA1, KCTD20, KDM4C, KIDINS220, KIF14, KIF15, KIF18A, KIF1C, KIF9, KLF13, KLF6, KLF7, KLHDC8A, KLHL18, KLHL42, KRAS, KTN1, KXD1, LAMA2, LAMC1, LARGE1, LARP6, LARS1, LCORL, LEPROT, LETM1, LHX2, LIMA1, LIN7A, LIN7B, LIX1L, LMF2, LPIN2, LRPAP1, LRRC34, LRRC36, LRRC45, LRRC58, LRRC8D, LRRFIP1, LRRFIP2, LRRN3, LTAP1, LUZP1, LYRM1, MACF1, MACIR, MAFA, MAGED1, MAGI1, MAML3, MAN1B1, MANF, MAP1S, MAP3K7CL, MAP7D3, MAPK13, MAPK3, MAPKAPK3, MAPKAPK5, MARCHF8, MARK4, MARVELD3, MAVS, MBTPS1, MCM7, MDC1, MDN1, ME2, MED11, MED19, MED21, MESP1, METAP2, METTL5, MFF, MFHAS1, MIA3, MICU1, MIGA1, MINDY2, MIX23, MKKS, MMP11, MORF4L2, MORN4, MOSPD2, MOSPD3, MPDU1, MPHOSPH9, MPND, MRPL17, MRPL22, MRPL33, MRPL40, MRPL47, MRPL52, MRPS18C, MRPS35, MT1E, MT1X, MT2A, MTHFR, MTMR6, MUC20, MXRA7, MYCBP, MYH10, MYL12B, MYO1F, MYO9B, MYT1L, NAA20, NAB2, NABP2, NACA, NAP1L1, NAPB, NAPG, NBEA, NCAM1, NCAPD2, NCAPG2, NCAPH, NDC80, NDRG4, NDUFA7, NDUFAF2, NDUFAF8, NDUFB1, NDUFB2, NDUFC1, NDUFS4, NDUFS5, NEFL, NEFM, NEK9, NEURL1, NEURL4, NFATC2IP, NFE2L2, NFKBIB, NIBAN2, NIN, NIPA1, NIPBL, NIPSNAP1, NKD1, NLK, NME4, NOB1, NOL9, NOP16, NPC1, NPHP1, NPY, NR2C2AP, NR4A2, NR6A1, NRDC, NREP, NRIP1, NRSN1, NSA2, NSG2, NSL1, NUCB2, NUDT1, NUDT14, NUF2, NXF1, NXPH3, NXPH4, OAS1, OGFOD2, ORAI1, ORC6, ORMDL1, OSBP2, OST4, OSTF1, OTUD4, OTUD6B, P4HA1, PABPC1, PAF1, PAFAH1B2, PAM, PARD3B, PARD6B, PARK7, PAXBP1, PBLD, PBXIP1, PCDH9, PCDHB2, PCDHGA1, PCGF5, PCGF6, PCID2, PCLAF, PCMTD1, PCNT, PCNX4, PCYT2, PDCD5, PDCD6, PDE5A, PDE7A, PDHB, PDIA4, PDK3, PDK4, PDLIM4, PDS5B, PET117, PFKM, PFN2, PHACTR1, PHC3, PHKG2, PIAS4, PIF1, PIGK, PIGQ, PITPNA, PJVK, PLAC8, PLEKHA1, PLEKHF2, PLEKHG3, PLEKHH1, PLPP5, PMFBP1, PNMA2, PNMA8A, POLD1, PON2, POTEF, POU2F1, PPARD, PPFIBP1, PPIL3, PPP1R3C, PPP2R1B, PPP2R2B, PPP3CA, PRDM1, PRDM2, PRELID1, PRELID3B, PREP, PRICKLE1, PRKAR2A, PRKCA, PRKCI, PRKD1, PROCR, PRORP, PRR15, PRR18, PRRC2A, PSEN1, PSKH1, PSMA1, PSMC3, PSMD14, PTDSS1, PTP4A1, PTPN11, PTPN2, PUM1, QKI, QPCT, RAB13, RAB20, RAB26, RAB2B, RAB9B, RABGAP1, RABL3, RAC1, RACGAP1, RAMP1, RANGRF, RAP1GAP2, RAP2C, RAVER1, RBBP4, RBBP5, RBCK1, RBL2, RBM18, RBM19, RBM25, RBM7, RBPJ, REEP2, REG4, RELA, REXO2, RFC2, RFC3, RGL2, RGS7, RGS9, RHOBTB3, RIDA, RIOK1, RIT1, RLF, RMI1, RMI2, RMND1, RNASEH2A, RND3, RNF103-CHMP3, RNF130, RNF141, RNF144A, RNF144B, RNF168, RPL13A, RPL15, RPL17, RPL22, RPL23A, RPL32, RPL37A, RPL5, RPL7, RPLP0, RPLP1, RPS10, RPS12, RPS13, RPS21, RPS27L, RPS28, RPS29, RPS3A, RPS8, RPUSD3, RPUSD4, RRP7A, RSPH14, RTKN2, RUFY2, RUFY3, RXYLT1, SAMD5, SCARB2, SDCBP2, SDHC, SEC11A, SEC61A1, SEC61G, SELENOS, SEPTIN5, SEPTIN7, SERBP1, SEZ6L, SF3A2, SFMBT2, SFXN1, SFXN5, SGCD, SGMS1, SGMS2, SH3BP1, SH3KBP1, SHB, SHC1, SHISAL2B, SHROOM3, SIRPA, SIRT2, SKOR1, SLC12A9, SLC16A11, SLC16A12, SLC16A2, SLC1A4, SLC22A16, SLC25A12, SLC25A23, SLC25A3, SLC25A43, SLC25A53, SLC25A6, SLC27A1, SLC30A9, SLC31A1, SLC33A1, SLC35A5, SLC35B2, SLC35D2, SLC39A13, SLC39A7, SLC40A1, SLC41A3, SLC4A4, SLC50A1, SLC5A1, SLC60A2, SLC68A1, SLC8A2, SLFN12, SMAD3, SMAD5, SMAD9, SMARCC1, SMARCE1, SMG9, SMIM10, SMIM14, SMIM29, SMIM30, SMS, SNRNP200, SNRPB2, SNRPD1, SNRPF, SNTG1, SNX12, SOAT1, SORBS1, SORL1, SOS2, SOX13, SOX5, SOX6, SP1, SPHK2, SPOPL, SPTB, SREBF1, SRGAP3, SRPK2, SSH2, STAG2, STAM2, STARD3NL, STARD7, STIM1, STK24, STK4, STOML2, STRADA, STRBP, STS, STX12, STX17, STXBP1, STXBP6, SUN2, SYAP1, SYN1, SYNE3, SYNE4, SYPL1, TADA2B, TAF15, TAF5, TAF9, TANC2, TAOK3, TARS3, TBC1D25, TBC1D30, TBCA, TBX2, TC2N, TCAF1, TCAIM, TCEAL9, TCEANC2, TEAD1, TECPR2, TECTA, TEKT2, TENT5C, TERF2, TESC, TFF1, TGFBR3, TGOLN2, THOC7, TIA1, TIGIT, TJP1, TLE3, TLN1, TM2D2, TMED1, TMED10, TMED5, TMEM120A, TMEM126B, TMEM132B, TMEM14B, TMEM183A, TMEM185B, TMEM205, TMEM222, TMEM229B, TMEM230, TMEM43, TMEM59, TMEM87B, TMEM94, TMEM97, TMSB4X, TMX2, TNFSF13B, TNP1, TNPO2, TNRC6C, TOMM40, TOMM7, TOPBP1, TPD52L2, TPI1, TPM2, TPR, TRAK1, TRAM2, TRDMT1, TRERF1, TRMT112, TRMT61B, TSC1, TSC22D1, TSLIG3A, TSN, TSR3, TSSC4, TTC9C, TTL, TTPAL, TUBB2A, TUBE1, TUSC2, TXNDC12, TYMS, UBA6, UBAP2L, UBIAD1, UBLCP1, UBQLN2, UBXN4, UFM1, UHMK1, ULK3, UNC80, UPRT, UQCC6, UQCRC2, UQCRH, URB1, UROD, USF3, USP30, UTP11, VANGL1, VASH2, VASP, VCL, VCPKMT, VKORC1L1, VMA12, VPS54, WASF1, WASF2, WASF3, WBP1L, WDR1, WDR27, WDR53, WDR93, WIPF1, WIPF2, WLS, WRAP53, WSB2, WSCD1, XIAP, YPEL1, YRDC, ZBTB24, ZBTB38, ZBTB44, ZBTB7A, ZC3H12C, ZC4H2, ZDHHC18, ZDHHC7, ZDHHC8, ZDHHC9, ZFP62, ZMAT1, ZMPSTE24, ZNF100, ZNF107, ZNF17, ZNF200, ZNF221, ZNF268, ZNF319, ZNF326, ZNF35, ZNF426, ZNF442, ZNF444, ZNF462, ZNF540, ZNF566, ZNF568, ZNF570, ZNF581, ZNF583, ZNF605, ZNF620, ZNF678, ZNF75A, ZNF76, ZNF829, ZRANB2, ZSCAN18, ZSCAN25, ZSCAN29
Column: EMBJ-42-e113928-s016.xlsx-siTFEB_Earl_vs_ctr2_SPEC_1142-EnsemblGeneID
Caption: and TFEB/TFE3 depletion upon nutrient deprivation in EndoC‐βH1 (Fig 2K and L and Dataset **EV5**)  Dataset EV5  Click here for additional data file

Genes (1050): A1BG, AATF, ABCB4, ABHD13, ABHD2, ABHD6, ABRACL, ACADVL, ACSS3, ACTB, ACVR2B, ADAMTS5, ADAMTS8, ADAMTSL1, AFG3L2, AGAP4, AGAP6, AGO3, AHRR, AIG1, AK3, ALAS1, ALCAM, ALDOA, ALMS1, AMT, ANGEL1, ANK3, ANKRD27, ANKRD52, ANTXR2, AOPEP, AP2A1, APBA1, APBB1, APBB2, APOM, AQP3, ARHGAP1, ARHGAP12, ARHGAP18, ARHGAP20, ARHGAP39, ARHGAP4, ARHGAP5, ARHGEF12, ARL4C, ARL8A, ARMC10, ARMC6, ARMCX1, ARMH1, ARPC3, ARSJ, ASB1, ASXL1, ATAD2B, ATAD3C, ATAD5, ATCAY, ATG13, ATG14, ATL2, ATL3, ATOSA, ATP1B3, ATP2A2, ATP5F1B, ATP5MC3, ATP6V1B2, ATPSCKMT, ATRNL1, ATXN10, ATXN2, AUTS2, B3GLCT, B4GALT3, BAK1, BANP, BARD1, BBS2, BBS7, BBX, BCAT2, BCL2L2, BCOR, BHLHE22, BIK, BLCAP, BLOC1S4, BLTP3A, BMERB1, BNIP3L, BPGM, BRCA2, BRICD5, BRINP1, BRK1, BTBD7, BTBD8, BZW1, C14orf93, C15orf40, C15orf61, C1orf21, C2CD4B, C2orf72, C4orf46, C6orf120, C6orf141, C6orf62, CA13, CACNA2D1, CADM1, CALB2, CAPN1, CBLN2, CCDC121, CCDC158, CCDC167, CCDC28A, CCDC32, CCDC91, CCHCR1, CCR10, CCS, CD2AP, CD99L2, CDADC1, CDC123, CDC25C, CDC42, CDC42BPA, CDC42EP3, CDC42SE1, CDC6, CDCA3, CDCA5, CDH16, CDK5RAP2, CDK7, CDON, CDV3, CEMIP2, CENPV, CEP15, CEP170, CEP295, CEP350, CEP85L, CFC1B, CFDP1, CFL1, CFL2, CGNL1, CHAF1A, CHD6, CHGB, CHIC2, CHMP4B, CHN2, CHORDC1, CHPF, CHRNE, CHST2, CIAO2B, CISD1, CLGN, CLMN, CLPTM1L, CLTA, CLTC, CMPK2, CNNM1, COL4A2, COLGALT1, COMT, COPRS, COPS2, COQ4, CORO6, COX14, COX5B, COX7A2L, COX8A, CPEB2, CPLX2, CPNE5, CREB3L2, CRK, CRTC3, CSGALNACT2, CST3, CTNNB1, CTNND1, CXCL16, CYB5B, CYP2U1, DAB2IP, DACH1, DARS1, DAXX, DCAF4, DCDC1, DCHS1, DCTPP1, DDX39A, DDX3Y, DDX46, DDX51, DDX55, DENR, DEPDC1B, DGUOK, DHCR7, DHFR, DHTKD1, DIAPH3, DICER1, DIPK2A, DIRAS3, DISP3, DKC1, DLD, DLG5, DLGAP5, DMAC1, DMD, DNAAF9, DNAH7, DNAJC10, DNAJC9, DNASE2, DNHD1, DNMT1, DNPEP, DOCK1, DOK3, DPH5, DPH7, DPY19L1, DSEL, DSTN, DTD1, DTX3, DVL1, DYNC2I2, DYNLT2, DYRK2, DZIP3, EBF4, EBPL, ECT2, EDEM2, EDEM3, EEF1D, EEF2, EFCAB6, EGLN1, EGLN2, EID2, EIF1, EIF3J, ELAPOR1, ELK4, ELOVL5, EME1, EML3, ENC1, ENO2, ENPP2, EOLA2, EPB41L3, EPC2, EPHA4, EPOP, ERAP1, ERCC8, ERG28, ERGIC1, ERP29, ESCO2, ESRP1, ESRRA, ETNK1, ETV1, EVA1B, F2RL1, F3, FAM117A, FAM162A, FAM169A, FAM199X, FAM219A, FANCD2, FANCM, FBXL4, FBXO44, FBXW2, FEN1, FGFR1, FGFR4, FICD, FIRRM, FKBP7, FLCN, FLNA, FMNL3, FNDC5, FNIP1, FOXJ3, FOXP2, FRMPD4, FUT8, FYTTD1, G3BP2, GALC, GALNT10, GALNT3, GANAB, GAS2L3, GATB, GCLM, GCN1, GEMIN6, GFM1, GFOD2, GFUS, GINM1, GINS2, GLB1, GLB1L, GLCCI1, GLIS3, GLRX5, GLS, GMPPA, GNAI1, GNAS, GNG12, GNL3, GOLIM4, GOLM2, GOLPH3L, GOLT1B, GORASP1, GPAA1, GPAT4, GPC1, GPC6, GPHRB, GPM6B, GRHPR, GRIP1, GSE1, GSK3B, GSPT1, GSTA4, GTF2E2, GUCY1A2, H1-4, H2AC25, H2BC15, HAGH, HDHD5, HID1, HIGD1A, HINT1, HINT2, HINT3, HIPK2, HMGB3, HMGN1, HMMR, HNRNPDL, HOOK3, HPRT1, HS1BP3, HSD11B1L, HSD17B7, HTATSF1, HTRA1, HUS1, HUWE1, IARS2, ICMT, ID1, ID4, IDNK, IGBP1, IGFBP6, IGSF11, IL13RA1, ILF3, ILKAP, IMP3, IMP4, ING3, INPP5E, INSR, ISX, ITGA1, ITGB8, ITM2B, ITPA, ITPR2, ITPRID2, ITSN1, JARID2, JMJD8, JOSD1, KANSL2, KCNA3, KCNG3, KCNJ2, KCNJ8, KCNK1, KCNMA1, KCTD20, KDM4C, KIDINS220, KIF14, KIF15, KIF18A, KIF1C, KIF9, KLF13, KLF6, KLF7, KLHDC8A, KLHL18, KLHL23, KLHL42, KRAS, KTN1, KXD1, LAMA2, LAMC1, LARGE1, LARP6, LARS1, LCORL, LEPROT, LETM1, LHX2, LIMA1, LIN7A, LIN7B, LIX1L, LMF2, LPIN2, LRPAP1, LRRC34, LRRC36, LRRC45, LRRC58, LRRC8D, LRRFIP1, LRRFIP2, LRRN3, LTAP1, LUZP1, LYRM1, MACF1, MACIR, MAFA, MAGED1, MAGI1, MAML3, MAN1B1, MANF, MAP1S, MAP3K7CL, MAP7D3, MAPK13, MAPK3, MAPKAPK3, MAPKAPK5, MARCHF8, MARK4, MARVELD3, MAVS, MBTPS1, MCM7, MDC1, MDN1, ME2, MED11, MED19, MED21, MESP1, METAP2, METTL5, MFF, MFHAS1, MIA3, MICU1, MIGA1, MINDY2, MIX23, MKKS, MMP11, MORF4L2, MORN4, MOSPD2, MOSPD3, MPDU1, MPHOSPH9, MPND, MRPL17, MRPL22, MRPL33, MRPL40, MRPL47, MRPL52, MRPS18C, MRPS35, MT1E, MT1X, MT2A, MTHFR, MTMR6, MUC20, MXRA7, MYCBP, MYH10, MYL12B, MYO1F, MYO9B, MYT1L, NAA20, NAB2, NABP2, NACA, NAP1L1, NAPB, NAPG, NBEA, NCAM1, NCAPD2, NCAPG2, NCAPH, NDC80, NDRG4, NDUFA7, NDUFAF2, NDUFAF8, NDUFB1, NDUFB2, NDUFC1, NDUFS4, NDUFS5, NEFL, NEFM, NEK9, NEURL1, NEURL4, NFATC2IP, NFE2L2, NFKBIB, NIBAN2, NIN, NIPA1, NIPBL, NIPSNAP1, NKD1, NLK, NME4, NOB1, NOL9, NOP16, NPC1, NPHP1, NPY, NR2C2AP, NR4A2, NR6A1, NRDC, NREP, NRIP1, NRSN1, NSA2, NSG2, NSL1, NUCB2, NUDT1, NUDT14, NUF2, NXF1, NXPH3, NXPH4, OAS1, OGFOD2, ORAI1, ORC6, ORMDL1, OSBP2, OST4, OSTF1, OTUD4, OTUD6B, P4HA1, PABPC1, PAF1, PAFAH1B2, PAM, PARD3B, PARD6B, PARK7, PAXBP1, PBLD, PBXIP1, PCDH9, PCDHB2, PCDHGA1, PCGF5, PCGF6, PCID2, PCLAF, PCMTD1, PCNT, PCNX4, PCYT2, PDCD5, PDCD6, PDE5A, PDE7A, PDHB, PDIA4, PDK3, PDK4, PDLIM4, PDS5B, PET117, PFKM, PFN2, PHACTR1, PHC3, PHKG2, PIAS4, PIF1, PIGK, PIGQ, PITPNA, PJVK, PLAC8, PLEKHA1, PLEKHF2, PLEKHG3, PLEKHH1, PLPP5, PMFBP1, PNMA2, PNMA8A, POLD1, PON2, POTEF, POU2F1, PPARD, PPFIBP1, PPIL3, PPP1R3C, PPP2R1B, PPP2R2B, PPP3CA, PRDM1, PRDM2, PRELID1, PRELID3B, PREP, PRICKLE1, PRKAR2A, PRKCA, PRKCI, PRKD1, PROCR, PRORP, PRR15, PRR18, PRRC2A, PSEN1, PSKH1, PSMA1, PSMC3, PSMD14, PTDSS1, PTP4A1, PTPN11, PTPN2, PUM1, QKI, QPCT, RAB13, RAB20, RAB26, RAB2B, RAB9B, RABGAP1, RABL3, RAC1, RACGAP1, RAMP1, RANGRF, RAP1GAP2, RAP2C, RAVER1, RBBP4, RBBP5, RBCK1, RBL2, RBM18, RBM19, RBM25, RBM7, RBPJ, REEP2, REG4, RELA, REXO2, RFC2, RFC3, RFLNA, RGL2, RGS7, RGS9, RHOBTB3, RIDA, RIOK1, RIT1, RLF, RMI1, RMI2, RMND1, RNASEH2A, RND3, RNF103-CHMP3, RNF130, RNF141, RNF144A, RNF144B, RNF168, RPL13A, RPL15, RPL17, RPL22, RPL23A, RPL32, RPL37A, RPL5, RPL7, RPLP0, RPLP1, RPS10, RPS12, RPS13, RPS21, RPS27L, RPS28, RPS29, RPS3A, RPS8, RPUSD3, RPUSD4, RRP7A, RSPH14, RTKN2, RUFY2, RUFY3, RXYLT1, SAMD5, SCARB2, SDCBP2, SDHC, SEC11A, SEC61A1, SEC61G, SELENOS, SEPTIN5, SEPTIN7, SERBP1, SEZ6L, SF3A2, SFMBT2, SFXN1, SFXN5, SGCD, SGMS1, SGMS2, SH3BP1, SH3KBP1, SHB, SHC1, SHISAL2B, SHROOM3, SIRPA, SIRT2, SKOR1, SLC12A9, SLC16A11, SLC16A12, SLC16A2, SLC1A4, SLC22A16, SLC25A12, SLC25A23, SLC25A3, SLC25A43, SLC25A53, SLC25A6, SLC27A1, SLC30A9, SLC31A1, SLC33A1, SLC35A5, SLC35B2, SLC35D2, SLC39A13, SLC39A7, SLC40A1, SLC41A3, SLC4A4, SLC50A1, SLC5A1, SLC60A2, SLC68A1, SLC8A2, SLFN12, SMAD3, SMAD5, SMAD9, SMARCC1, SMARCE1, SMG9, SMIM10, SMIM14, SMIM29, SMIM30, SMS, SNRNP200, SNRPB2, SNRPD1, SNRPF, SNTG1, SNX12, SOAT1, SORBS1, SORL1, SOS2, SOX13, SOX5, SOX6, SP1, SPHK2, SPOPL, SPTB, SREBF1, SRGAP3, SRPK2, SSH2, STAG2, STAM2, STARD3NL, STARD7, STIM1, STK24, STK4, STOML2, STRADA, STRBP, STS, STX12, STX17, STXBP1, STXBP6, SUN2, SYAP1, SYN1, SYNE3, SYNE4, SYPL1, TADA2B, TAF15, TAF5, TAF9, TANC2, TAOK3, TARS3, TBC1D25, TBC1D30, TBCA, TBX2, TC2N, TCAF1, TCAIM, TCEAL9, TCEANC2, TEAD1, TECPR2, TECTA, TEKT2, TENT5C, TERF2, TESC, TFF1, TGFBR3, TGOLN2, THOC7, TIA1, TIGIT, TJP1, TLE3, TLN1, TM2D2, TMED1, TMED10, TMED5, TMEM120A, TMEM126B, TMEM132B, TMEM14B, TMEM183A, TMEM185B, TMEM205, TMEM222, TMEM229B, TMEM230, TMEM43, TMEM59, TMEM87B, TMEM94, TMEM97, TMSB4X, TMX2, TNFSF13B, TNP1, TNPO2, TNRC6C, TOMM40, TOMM7, TOPBP1, TPD52L2, TPI1, TPM2, TPR, TRAK1, TRAM2, TRDMT1, TRERF1, TRMT112, TRMT61B, TSC1, TSC22D1, TSLIG3A, TSN, TSR3, TSSC4, TTC9C, TTL, TTPAL, TUBB2A, TUBE1, TUSC2, TXNDC12, TYMS, UBA6, UBAP2L, UBIAD1, UBLCP1, UBQLN2, UBXN4, UFM1, UHMK1, ULK3, UNC80, UPRT, UQCC6, UQCRC2, UQCRH, URB1, UROD, USF3, USP30, UTP11, VANGL1, VASH2, VASP, VCL, VCPKMT, VKORC1L1, VMA12, VPS54, WASF1, WASF2, WASF3, WBP1L, WDR1, WDR27, WDR53, WDR93, WIPF1, WIPF2, WLS, WRAP53, WSB2, WSCD1, XIAP, YPEL1, YRDC, ZBTB24, ZBTB38, ZBTB44, ZBTB7A, ZC3H12C, ZC4H2, ZDHHC18, ZDHHC7, ZDHHC8, ZDHHC9, ZFP62, ZMAT1, ZMPSTE24, ZNF100, ZNF107, ZNF17, ZNF200, ZNF221, ZNF268, ZNF319, ZNF326, ZNF35, ZNF426, ZNF442, ZNF444, ZNF462, ZNF540, ZNF566, ZNF568, ZNF570, ZNF581, ZNF583, ZNF605, ZNF620, ZNF678, ZNF75A, ZNF76, ZNF829, ZRANB2, ZSCAN18, ZSCAN25, ZSCAN29
Column: EMBJ-42-e113928-s016.xlsx-siTFEB_Earl_vs_ctr2_SPEC_1142-Symbol
Caption: and TFEB/TFE3 depletion upon nutrient deprivation in EndoC‐βH1 (Fig 2K and L and Dataset **EV5**)  Dataset EV5  Click here for additional data file

Paper: PMC10620765 (part 1 of 2)
